Paper: PMC6639939
Source: Rummagene, which extracts columns of genes from supplementary tables. Genes are given as human symbols even where the study used another organism, and not in the table's order.

Column: 12943_2019_1046_MOESM1_ESM.docx-2-Genes
Caption: We obtained **1**  Additional informations. (DOCX 1045 kb)
Genes (7): KAT5, KRT18, KRT23, KRT8, NR2F6, TUBA1B, ZG16
